Paper: PMC13620077
Gene lists read by software from the paper's tables and supplementary files (Rummagene). Names were converted to human gene symbols, whatever the organism studied; row order is not kept.

Column: v1.xml-Table_1-Gene
Genes (5): TNNC1, TNNC2, TNNI3, TNNT1, TNNT3

Column: v1.xml-Table_2-Troponin_subunit
Genes (6): TNNC1, TNNC2, TNNI1, TNNI2, TNNI3, TNNT1
